Gene lists read by software from the paper's tables and supplementary files (Rummagene). Names were converted to human gene symbols, whatever the organism studied; row order is not kept.

Genes (9): UQCRC1, OAT, CLPX, LONP1, HSPA8, HSPA9, TOMM20, POLDIP2, CLPP
Column: main.nxml--Antibody
Caption: performed for OAT and HSPA9. All antibodies used in this study are listed in **Table I**  Antibodies, manufacturer and used conditionsCLPPCLPXC1QBP/P32UQCRC1HSPA9LONP1OATCALNEXINβ-ACTINHSC70POLDIP2TOMM20FLAG M2

Paper: PMC8014998
